Paper: PMC6703847
Source: Rummagene, which extracts columns of genes from supplementary tables. Genes are given as human symbols even where the study used another organism, and not in the table's order.

Column: v1.xml-Table_2-Gene
Genes (14): PMS2 MLH1 ABCB5 ABCC2 ABCB1 ABCC3 ABCC4 MSH6 ABCB4 ABCC1 ABCG2 ABCC5 GAPDH MSH2
